Paper: PMC9773950
Gene lists read by software from the paper's tables and supplementary files (Rummagene). Names were converted to human gene symbols, whatever the organism studied; row order is not kept.

Column: ao2c05505.nxml--Domain
Caption: in amoeba, yeast, Caenorhabditis elegans, Xenopus laevis, and mammals.22 In continuation with this segment, **Table 1**  Domain-wise Interactions of IQGAPsIQGAP1CHWWIQRGGRDfull lengthIQGAP2IQGAP3
Genes (6): C4A, ABCC11, IQGAP3, C4B, IQGAP2, IQGAP1
